Paper: PMC10353998 (part 8 of 25)
Gene lists read by software from the paper's tables and supplementary files (Rummagene). Names were converted to human gene symbols, whatever the organism studied; row order is not kept.

Column: 41467_2023_39965_MOESM7_ESM.xlsx-WTvsP633Lcyt_A5SS-_These_data_are_generated_using_rMATS_turbo_31_package_v4_1_1_with_default_statistics_and_column_naming_
Caption: to RBM20-WT iPSC-CMs, we employed rMATS33. We observed fewer differential splicing events in P633L-nuc (23**4**)  Supplementary Data 4
Genes (2172): BLTP1, MED12, RSRP1, CENPK, IFT56, HSPB1, MYL4, APTX, PAIP1, U2SURP, RAPGEFL1, NUB1, RCC1, DAPK2, COG4, RNF38, CHD3, PPARGC1A, SRSF11, NCK1, AFDN, SLC26A6, PTPRF, NFE2L2, AFTPH, GRHPR, GDNF, HMG20A, ARL6IP4, SUMF2, ZNF696, RPS16, ZSCAN25, CTSC, YJU2B, PDZD4, HAX1, UNC45A, MRPL24, DPP4, PHOSPHO2, LAMTOR4, TRH, WBP1, ZNF664, ITGB1, EIF1AD, RFC5, SCRIB, RDH13, CCDC88A, NDUFA10, INO80B, IGHMBP2, RPS19, FAM149B1, MTO1, MYRF, DENND4A, WDR90, NDRG4, SF3B2, GLOD4, FBRSL1, OPA1, ASAP3, JPT1, WNK1, DRC9, PACS2, SYTL3, PAQR6, NUCLEOLIN, FIP1L1, EIF3F, NEDD8, SLC38A9, FASTKD2, NBPF3, BBX, PIN1, PHC2, IQCC, GAPDH, G3BP1, TCF7, MRPL21, CCNL1, CCNL2, XPO1, PARP2, NUDT1, TEAD2, CBLB, CDC42SE2, RNF25, HNRNPM, TSEN15, RPS8, HSPA9, ADNP2, FPGT, NOP56, DGCR8, MTRF1, MYL3, PVR, EPB41L3, CEP95, MTCH1, CNTROB, QARS1, LDB2, CRELD1, IGSF11, L3MBTL1, FLACC1, NPC2, NUDT16L1, AQP3, TUBGCP4, ZNF652, MYD88, CTDSP2, RPLP0, CLTCL1, MYL6B, ZZEF1, CHD8, TMEM245, DOC2A, CPS1, ATP7A, SH3BP1, DNAAF3, RABL2B, SFSWAP, VARS1, RPL7L1, ALG13, DLGAP4, PSMD4, SHPRH, POLL, PML, AP1G1, ZNF761, PLOD3, TRIT1, FAM171A2, ITCH, NPHP1, TRAPPC4, RRBP1, SLC67A2, NBPF26, RACK1, ABCD4, LIMS2, CLCN2, POP4, THOC5, HTRA2, YAP1, RABGAP1, TAFAZZIN, TTF2, SPG7, CCDC78, AIFM1, ATAD2B, FGFR1, FBXL3, PARL, PGAP2, CPLANE1, SLC5A12, OGFOD3, WDR91, TMEM33, TIMM50, SGO1, NPIPA1, SREBF1, YBX3, SZT2, AMD1, UMPS, NCOA3, DNAI4, LMF1, POLR3H, VPS8, GOT2, CTSA, ARFGAP2, ENTPD4, TRMT10B, NDUFS3, SND1, BRD8, TRMT6, PPP1CA, PCK2, SPATA6, USB1, ZC3HAV1, TTC19, IRF2, PPP4R3A, POLI, TRIM3, MYL5, CPSF3, MYCBP2, RPUSD4, DNAJC16, TFRC, NECAP2, HARS1, SUV39H2, NXPE3, ZNF101, ZFYVE26, TVP23C, OBSCN, KPNA6, TXNDC9, RBMS2, BEND7, NT5C3B, ADAMTS10, HNRNPA1, DDX46, NTHL1, CALM2, CLK4, OPN3, FOXN3, CLIP2, LIN54, NFIB, COQ7, TRIP12, MAPK10, HADH, AHCYL1, ARHGAP11A, ITPA, NF2, OTULIN, VEGFA, CAPN2, PARP9, NIT1, MKS1, ATP8B3, HDAC9, OGFOD1, INPP5J, CHMP4A, DEDD, SRRT, EIF4G2, CHD1L, ALMS1, SCAMP3, ABHD3, COMMD2, ADARB1, COL27A1, THOC2, SEMA4G, RCHY1, AHDC1, CSTF1, POLE, MRTFB, ZC3H11A, IL32, PANK2, CAMK2D, FADS3, CCNQ, HOOK2, SH3D19, SGTA, EML2, XPO5, THBS3, DPAGT1, EHMT2, METTL23, SMIM15, HMOX2, RNF123, HPS1, TMTC3, CACNA1H, CERT1, APLF, TMF1, KCNAB2, DEDD2, PLSCR3, CTIF, C1QTNF3, WDR73, HACL2, MBD4, TFDP1, TMEM177, FGFR3, CDK18, UBTF, CTTNBP2, DNM1, NBPF14, PCDH18, GPR108, GTF2A1L, TRAF4, NCAPG, ST3GAL3, DMAC2, RTN2, SACM1L, KPNA2, SNX14, PPP1R9A, APOC1, TANC2, FAT1, TCF3, C18orf54, MOSPD1, JTB, ALG11, ZNF280D, TPRKB, TAX1BP1, RPL17, NEK11, RAPGEF2, POMT1, EPS15L1, HPS5, UBR5, CENPC, ABR, TAF6, RPL13A, NME4, FAAP100, LRRC28, MRRF, ZNF610, PAK4, PCYT2, NAPRT, OBSL1, CUL4A, G3BP2, PTGS1, FXYD5, FAM91A1, POGLUT1, DHRS12, LRRCC1, CDK10, COBLL1, CALD1, TMTC4, ZNF740, SCRN2, RNF185, KAT6B, BCL2L11, PHGDH, MYO15B, ZNF415, EYA4, GTF2B, GET1, ZDHHC23, SETD2, KAT2A, TAF15, GOLGB1, GMPPB, HNRNPH1, SF1, QTGAL, SLC12A7, ISY1, SLC50A1, ING4, EXOSC1, GSDMB, AKTIP, MTARC1, ZNF230, AQR, PCGF2, STK40, CABIN1, SEC23B, VPS50, IKZF2, KIZ, DVL1, NOB1, ZNF791, POLR2G, DBN1, ODF2, ZNF528, MFAP4, KNSTRN, SCARB2, IMPDH2, TGFBR3, ABCG1, DLG2, UFM1, COPB2, LRCH3, GTF3C1, BDH2, CNOT8, GOSR1, AP4M1, TMEM161B, CBFB, ZMYND8, ZSCAN26, FAM184A, CELF3, TSPAN32, PRPS2, HYOU1, CHD9, DET1, YPEL5, CWC25, CES4A, ZNF398, TRIM6, ZBTB35, ACSF2, PRKAR1A, SMARCA1, LYN, NLN, PEX19, POMT2, NCKAP1, IFTAP, MAPK12, ZMYM1, REX1BD, UBR3, VPS29, RNF144A, ZNF846, STARD10, AMHR2, COMMD6, TDP1, INTS8, SF3B1, ADAR, PIH1D1, PCBP4, NDUFA5, ABHD11, PLEKHH2, NBPF20, MAGIX, MTMR2, RAB34, NKIRAS2, TAMALIN, FAM111A, DENND2C, PHKG2, BRPF1, ZWINT, CIAO3, IRF3, DBNL, SEPTIN2, PTGES3, RBM5, AAAS, SKP1, MPI, MAPRE3, GOLGA4, SLC22A17, WDR35, BGN, IDH3B, GCFC2, SRSF5, PDXK, RNF146, SLC25A22, SSR3, ITGA7, MRPS2, CPSF7, SLC41A3, TGFB1I1, STARD5, UBE3D, STT3A, GADD45A, CHTF18, GADD45B, PRMT7, RPS24, RAD52, SPACA6, LTC4S, POLG2, CCDC136, SKIL, KIFBP, CLEC2D, COPG1, CNOT12, DAB2, NDUFAF7, STARD4, YIPF3, CLN6, SEC11C, SEC31A, ADH5, TEK, GORASP2, DAB1, PRP4K, EXOSC10, OCIAD1, PPFIA1, ACOX1, PHACTR4, ANKRD54, FBXL12, PHF5A, CALM3, ZNF341, ZFP90, ZNF418, SAE1, DIS3L2, NRP2, SLC36A4, FLNA, PLPPR2, TRIM24, HDAC6, HNRNPAB, TBCD, NT5C2, DMKN, CYB561A3, AKAP9, PIMREG, RNASET2, DMAP1, PPM1M, INSIG2, NR3C1, MTAP, PLSCR5, BPTF, KIF21A, CCDC159, APLP2, ADAM11, TIA1, NSUN5, POLD3, FTSJ3, NAA38, CEP170, RAP1B, CHD4, IKBKB, FUZ, SMPD1, SPTAN1, ANXA2, PABPC4, MGA, NFAT5, MCTS1, PLXNB2, MADD, ZFAND2B, NCOR2, SHF, PROSER3, SDR39U1, FAM185A, WTAP, ATP13A2, MUTYH, PPIA, CS, KRIT1, RGL3, LZTR1, ANAPC15, ANXA5, ADAM19, FBXW5, ALDH18A1, DGLUCY, POLM, PXN, KIFC3, CETN3, PABPC1, ITPR1, TMED7, EXOC3, UBE3A, UBQLN1, NHEJ1, IFI6, VCF2, HECTD4, GPRASP1, HNRNPH3, ETS2, SRSF7, KIAA0319L, ELP6, USP37, SAMD11, GPRASP3, SLAIN1, SMARCC2, MIGA2, ATG4D, ASH1L, PBK, EEF1AKMT2, ADAM9, BTBD19, SIRT5, H2AZ1, B4GALT4, HNRNPA3, ZNF821, WHR1, IP6K2, HELZ, RIT1, PCNX1, STK25, USP5, PLD2, LCOR, TINAGL1, USP9X, PRDX1, ELMOD3, MYO19, CYREN, MYO10, GABARAPL1, NCOR1, ROBO1, SLC25A3, TMEM170A, CSAD, CERS2, LAMA1, GPAA1, ENO3, WASHC4, BCAR1, C19orf47, PPP4C, MAP3K3, EFCAB13, KREMEN1, MRPL55, IDUA, SLTM, USE1, KIF22, IL17RC, SNX15, CLINT1, BIRC6, ERICH1, EPOR, AASS, ZNF592, BLVRB, POLD1, R3HDM1, UIMC1, LARP7, WDR74, SYNGR1, CHID1, TMEM208, ARID4A, GMPR2, UTY, KIAA1671, HSD17B7, RPP21, CCDC7, PRICKLE3, MRPL11, TRPM4, DALRD3, BCAP31, SIKE1, POPDC2, NUBP2, STRADA, TPP2, NELFCD, PRMT1, PTPN4, NEURL4, KDM5C, MTF2, WDR19, KLHDC2, AREL1, ARMC10, ISYNA1, CNOT6L, FAN1, CHD2, NELFE, USF1, TATDN1, FLNB, NSD3, MICAL1, DVL2, DCTN2, PTBP2, POMGNT1, PCSK6, PRKCSH, PSMA4, CEP164, MAP3K13, GIT2, CARD8, KANK2, ABRAXAS1, MCMBP, SEPTIN9, CLN3, IWS1, MAN2C1, HPS4, ADCY7, KLHDC8B, CDC42SE1, PIDD1, NDUFB10, GPSM2, HDHD2, UBAP2L, PPP1R12A, SORBS1, ENGASE, ZNF202, TRPC4, NADSYN1, CDC37, AEBP1, LCLAT1, FKBP10, SMG7, SRSF1, CREB3L4, ROCK2, PCYT1A, SAMD9L, HSCB, TMEM134, ENSA, TYW5, UGP2, METTL26, DMAC2L, ZNF862, TOMM5, ERCC8, CARM1, PRRC2C, EXOSC2, RABGGTB, CDK5RAP3, PIGT, HEXD, TOP3B, MAPK8IP3, HDLBP, MFF, KLHL24, TNNI1, LIG1, NAE1, DNAJC7, SOCS7, PFKM, SNF8, NFKBIL1, ROGDI, DHPS, ZDBF2, SEC14L1, TESC, INPP5F, NEDD1, MATR3, UBE2J2, ADAMTS18, TECPR1, CCDC57, TMC4, NVL, CILK1, POLR2E, UBR1, RASA4, WDR47, HLA-A, GALNT11, ZNF410, PPP1R7, ZNF66, EMP3, STAT6, TLE2, ADAMTS6, PARP14, TEX9, XPNPEP1, PTOV1, BSCL2, EEF1B2, TRIM45, NUCB1, HNRNPC, HGS, CORO6, WT1, SLC25A14, FOXP1, GNPDA1, AURKA, PON2, LRSAM1, MORC2, SYNPO2, SIRAL1, RNF13, NOL3, AGER, DGKA, MLH1, NOL8, ZNF695, AFF2, ZNF641, PQBP1, E2F8, ADPRM, TTC31, GBP3, SNRNP70, UBN1, ANO9, NUP98, HEATR6, KDM5D, MUS81, QTRT2, ZKSCAN8, SLC37A4, TRMT2B, CPT2, ENTPD5, MORN2, MVD, PLD3, POR, FLOT2, RPUSD1, CACNA1G, OSBPL1A, PRPF40A, PPP2R3C, CCDC14, BRWD3, CPEB3, USP32, STX10, GATD1, TXNDC17, TCIRG1, MFSD11, ATG2A, CHMP1A, KRAS, ZNF527, POP5, ZDHHC4, FDXR, RPL41, TSN, MLX, SEPTIN7, EFCAB14, HEY1, STARD3, COA1, TMX1, RINT1, RNF214, RBM3, DNAH11, COPB1, DDX19A, ATF7, HLCS, HYI, CLEC16A, ZNF195, DDX47, ZNF674, MTA3, CEP78, KIT, TRRAP, NR1H2, MB, TBK1, BAIAP2, NME3, CLK3, RPL35A, EIF3K, APEX1, CIC, SLX9, HMGA1, ALDH7A1, SP100, ZNF688, ALKBH6, ETF1, TTLL3, AP3S2, EIF4G1, LAMA4, ITGA3, CCNG1, DAPK1, SERPINF2, TANGO2, CNOT1, SGK2, RREB1, DBF4, NSUN4, GSK3A, GTF2H2C, NCBP3, TOX4, TACC1, ECHDC1, ATRIP, SSH3, ZNF598, SPECC1, CTNS, CUL2, PCMT1, SPATA18, ENTR1, HMCN1, SH3TC2, NPRL2, ZNF382, GLTP, GARS1, AFAP1L2, DCX, FCF1, ALDOA, RPL19, MMS19, EIF3L, BCAS3, LIG3, SSX2IP, RBM10, HECTD1, DPP3, MTRR, TNNI3, ZFPL1, OSBPL5, TBC1D8, RNF220, VCPKMT, AFG2B, FDX2, ZNF621, YTHDF2, PSME3IP1, TRAPPC11, ADAMTS13, TLL1, ZC3H14, GMIP, IFT22, SKP2, KIF2A, MRPL9, RAD51AP1, ZNF544, STX5, DOCK7, EPC1, NAA60, UBE2N, BRWD1, TOM1, SS18, MEIS3, YY1AP1, ZNF276, ZDHHC3, MALT1, SAFB2, FBLIM1, FGFR2, TRAPPC6A, SNAPC5, ATG9A, GYG1, CHLSN, LAS1L, AGPAT1, PSEN1, AGL, EXOG, PLEC, EGFLAM, ANKRD42, SNX11, FBXL19, DEF8, TNNT2, TSC2, C5orf22, NAA10, IREB2, NAT9, EDN3, USP7, EPB41L4A, PLXNB1, RGP1, SH3BP2, MCOLN3, SNX17, LTBP1, TRPT1, KIAA0586, HMGN1, TARBP2, DLG4, CYB561D2, ING5, CLCN6, ZNF484, SIDT2, CTSL, ITFG2, FERMT1, BECN1, CXXC1, RNASEK, CASP8, MYO18A, DHDDS, PARD3, RAP1GDS1, COX4I1, PPFIBP1, RPL10, AMT, ANKZF1, IDH3A, FASTK, FBL, FLOT1, SMARCD2, PTBP3, NEBL, SLC2A4, EPB41, C12orf57, SLC25A19, JMJD1C, ITSN1, PHB2, KDM6A, PILRB, PLEKHB1, CD151, PACRGL, EPSTI1, DDX5, HERPUD2, RPS15A, ENPP2, FBLN1, PMPCB, DBNDD2, WIPI1, DPH1, PFDN5, NDUFA3, ELAC2, TACC2, VPS28, GSTZ1, ZMAT2, LNPK, DDX56, RPS3, STAT3, BTN2A2, ZNF692, NME6, NR1H4, GABBR1, DRP2, NDUFA13, MAPK3, FIGNL1, ARMCX2, SLC12A4, TBCE, EEF1AKMT3, FAXDC2, UFD1, MGAT4B, CEP41, STARD9, MAP3K9, LMNA, GUK1, MAN1B1, RSL24D1, TUBG1, COCH, FANCL, DIMT1, DAG1, MID1, SYVN1, NRP1, TBP, UROD, ANAPC11, USP4, COL2A1, CEP104, SLC4A7, GLA, TRAPPC14, GNL3, N4BP2L2, UQCRH, ERCC3, UPP1, BICD1, AUTS2, UNC5D, MBD5, SPEG, CHCHD7, NDUFS2, RSKR, MAP3K12, CAST, UBE4A, PHC3, MTX1, MICALL1, BANP, ZNF148, ERBIN, LMO3, FRMD6, EEF1D, MIB2, ATP6AP1, C6orf136, ABCC2, CDK5RAP2, C1S, VMA12, ZNF232, MXI1, MGME1, KAT6A, ARPC1B, FASTKD4, CAPN3, BRSK1, TVP23B, RAD21, PECR, INTS11, PDPN, LTBP2, APRT, TP53I3, MPRIP, ATP5MF, DISC1, CEP295, DNAH14, CDK16, PDE4DIP, NAP1L1, ACAA1, PRKRA, KHSRP, PPP2R2A, TAF1, DDX51, SUCLG1, TRO, SIGMAR1, DHFR2, RAD51C, CDKN1C, TCF7L2, TOP3A, CLTC, ACAD9, SORBS2, CD46, PAXIP1, LSS, CAND1, ITPRID2, CYB5R5, AKR1B1, RNF31, SOX5, CLASRP, U2AF2, NARF, SLC35A2, ZNF383, WDR26, TMEM218, AP1G2, CCHCR1, PARP6, POLR1C, MINDY2, SMC4, TGFB1, HAUS4, RPS6KB2, PLEKHB2, AMPD2, TCEAL1, SMARCB1, SLC35A3, IMMT, SEC61A1, CASP3, LDAH, CENPT, CARD19, CTNNB1, KALRN, LGALS3BP, ZNF30, GPI, ASIC1, MSTO1, MYL6, USP8, EIF4B, TP53BP1, BBS2, OSBPL3, LGMN, WDR18, SLC11A2, MITF, POPDC3, MICAL2, SHKBP1, CLDN12, CAPS2, INTS1, ATG16L1, HDAC10, CUL7, IL4I1, GARNL3, ADAMTS19, PLPP5, SCFD1, NACA, CARF, ACAA2, ZBED11, RSRC2, HAUS5, NKAPD1, RPL30, PNPO, ACTL6A, CDK20, ST3GAL4, ZNF596, ITGB1BP1, SLC8B1, RBBP5, HSD17B14, CD4, YDJC, LARS1, KIAA1191, RPL28, PARN, ZFAND4, COL6A6, INTS6L, KMT2A, STK11IP, CYTH2, TM2D2, ALS2CL, RNF126, NBPF9, ATXN2L, WIPI2, ARMCX4, DAP3, HSPB7, CASK, CCDC82, PKM, BRCA1, NPIPB5, COMMD4, ARIH2, UBE3B, SCN8A, CDS2, NELFA, KHDRBS1, POLR2F, ADCY9, GGCX, AARS1, RABGAP1L, PIGG, EOLA2, FIG4, ANKHD1, TRAIP, GNPAT, PHF12, SNRPA, ADGRB2, ABHD17A, SPIDR, NUP42, GTF3C4, NOP16, BABAM1, GAA, CENPN, PDCD6, DMPK, HDAC7, DUS4L-BCAP29, FOCAD, PPIH, GOSR2, DDX41, HUWE1, ALG1, GCDH, RFX5, GSTK1, ZDHHC14, KMT2D, POLR1B, EFHC1, BCL9, EIF3G, PTCH1, ATP5MG, RLIG1, GON4L, ANK3, ERC1, MTRF1L, COX7C, HPS3, EIF2D, SELENOW, RGS9, OTUD5, BCR, RPAIN, MRPL52, BZW1, PELP1, LIAS, TFG, ACTB, RPS2, MERTK, MINK1, ARHGEF40, PSMC6, SMARCE1, PAN2, MTHFD2, TRAPPC6B, NOAZFP, REPS1, CA14, CUTA, B3GALNT1, UBE2V1, FGFR4, CPEB2, STK36, TM2D3, UTP4, PCDH7, SLC52A2, SPATA7, PSMD11, STK16, LCA5, EOLA1, MATCAP1, PYROXD2, TSTD2, CINP, FDPS, PUS7, CLCN5, IRAK4, CEP120, TMEM230, SYNE1, FKBP5, PMS1, LCORL, UBXN1, VPS52, HEXA, SLIRP, BRF1, SGCE, LPIN3, TMCO6, ADSL, USP21, HECTD3, STRN4, WDR83, WDR4, VMO1, COMMD10, NIT2, LRRC75B, FAM193A, OSBPL9, HIPK1, NGLY1, RPL21, NCDN, MAD2L2, EFR3A, CD82, RBMS1, PAXBP1, NIPAL1, CENATAC, PRRT2, INPP5K, ZNF229, PRMT5, BOC, STX16, CIZ1, QPRT, ATP11B, RNF187, SAAL1, KBTBD2, CNN2, TMEM176A, FIBP, NDUFV1, ZNF302, BCS1L, PHF1, LRRC49, DGKZ, MIER1, TCF25, PEX5, C9orf78, NAA16, SDC2, VCL, PLIN3, CDV3, TROAP, RPS3A, PPP2R2D, WWC1, ANKRD12, KRABD3, MAEA, PHB1, TSC1, BTAF1, WBP2, TMEM98, DDX3X, NABP1, IFT140, UBE2D4, B4GALT6, HEMK1, NUDT4, APBA2, LCMT1, SVIL, L2HGDH, ZNF552, CSPP1, PPP6R3, POLG, SHMT2, OGFOD2, ZNF180, FZR1, RPSA, NTAN1, MARS1, TCF4, PHRF1, RPL7A, FAHD2A, EEF1G, TWNK, PIGN, ARHGAP26, CCDC120, DYNC1H1, RNF170, RPL15, NFATC1, GPRC5C, MYH7B, CEP63, DCAF11, MCM8, EML6, EPB42, CFL2, LETMD1, PNPLA6, RABGGTA, RAI14, TRERF1, HMGN3, ERMAP, SOX6, CTSF, ATP13A4, SREK1, C12orf43, HPN, FANCA, RAD9A, EMC4, GNL3L, PTPRU, PASK, INPP5B, GABPB1, TM6SF1, WWC2, TTC8, LINS1, DECR2, ZIK1, ZNF561, IL6ST, EIF3E, GBF1, SLC25A1, ZNF827, ADAM12, MPP2, NTAQ1, ELP1, MTERF1, CLPTM1, AKT2, CDIP1, TNNT1, DPM1, FARSA, HM13, EZH2, PTPRZ1, ARAP3, CTNND1, KANSL2, CCDC191, ILKAP, MED15, ACSF3, MGST1, FAM219B, AKAP8L, MIA2, BZW2, BIRC5, POFUT2, FHIP1B, CPT1C, PLEKHH3, GPR162, TBCB, GEMIN8, MDH2, STUB1, TLE3, PTK2B, ZNF559-ZNF177, SURF2, NOSIP, RHOT2, ARHGDIA, FKRP, SERHL2, MGLL, GOLGA3, UBE2I, NDRG2, TADA2A, HTT, TMEM169, MDK, CNOT6, PSMC3IP, IFI35, PEX1, THRB, TMEM9, GCNT2, TLE1, IMP4, SYNCRIP, PTPN13, OSGEPL1, SS18L1, FKBP1B, BCO2, TPCN1, PCMTD1, DDX1, THAP5, TRPM7, NDRG1, CENPX, ATOSA, RFNG, RSRC1, ST6GALNAC6, SSBP4, TXNRD1, ZMYM5, ATXN2, NRXN1, ATR, IRF2BP2, PEA15, TMEM68, CORO7, HSD17B12, SRRM1, UPF1, HSPD1, FBXO9, NME7, GGA2, MAP3K4, ZNF37A, DEPDC5, ZNF185, ANAPC5, SMARCA4, FNTA, MEN1, PTK7, DNHD1, VAMP7, RELL2, SLC39A11, MAN2A2, RPUSD3, CNBP, RMND1, ASAH1, ZNF283, CUL4B, MRNIP, TSLIG1, ZNF384, IMPA2, TRMT11, EEF2K, MED22, KIAA1549L, PLK3, CSPG5, ZNF33A, KRT7, CLDND1, CIAPIN1, NTMT1, CIT, LARP1, RPL3, EIF2B5, SPINT1, CYP46A1, CLN8, ZNF707, KCTD18, HMBS, EIF3I, ATP5F1A, METTL4, THOC6, MDM2, CIBAR1, MBD1, NUDT12, TLN2, KDM5B, GALE, COQ6, ADISSP, NDUFB8, DHCR7, ZFP30, SPAG16, DENND5A, SLU7, GUCY1B1, MCM4, FAM227A, CFAP410, NOLC1, SLC44A3, MKNK1, LONP1, PSMA7, ANXA4, TMEM150A, RIOK3, NAB1, SUN2, RAB17, MLF2, IQCB1, GDAP1, KLHL17, HNRNPA2B1, BUD23, MFN2, ANGPT1, SSR2, PLK4, TTC21A, DNAJC19, INPP4A, COL16A1, IFT81, PLCD1, ZNF711, ARHGAP19, EOGT, CELF2, P4HA2, NDUFV2, TSPAN17, PPT1, KRABD4, CSNK2B, EWSR1, UBE2H, PTK2, OSGEP, SEMA3B, RMND5B, RWDD2B, RAB15, SCARB1, SLC9A6, SH3YL1, UBE2T, TTLL4, NNT, ZMYM3, CYBC1, ABCB8, SUOX, DPY30, TRMT9B, SIRPA, MARK2, CCNT2, AURKB, CES2, TTC14, FTCD, IRF9, SMG9, ATP2C1, ATP7B, USP48, ANAPC4, IFT172, UNC45B, ACHE, IVD, OS9, BCLAF3, AGBL5, SASH1, SYNE2, NDUFS1, PCNT, AACS, RPL10A, PLCB2, ZCCHC17, FECH, PDXDC1, TMEM258, PGM3, PCM1, ZNF35, PIGA, USP54, TMEM94, MLF1, C2orf92, LMBR1L, SPART, TMEM175, ZNF235, SCAPER, RHOC, DCUN1D4, GGA1, FKTN, IQCJ-SCHIP1, COX7A2, FBXO3, NFATC4, DDX55, RECQL4, XBP1, HMGN2, ZSCAN5A, RAD51, SLC29A3, GEMIN2, PHLDB1, SH2B1, ZHX3, IFT80, MAPKAPK5, CHIC2, INTS14, ADAM32, BACC1, CLCC1, PPIF, FBXO38, HTR7, DCUN1D1, SETD5, CAPRIN2, RBIS, KTN1, PTCD2, TCTN1, TNS2, HSF1, GNAS, SEMA4B, NEIL2, NCKIPSD, NEMP1, PSMD6, KLC1, VEZT, ZNF160, TMEM106C, CNOT4, NPM1, EXOC3L1, IPO4, SIPA1L2, PAFAH1B1, EPB41L2, AGK, RB1CC1, LMLN, FAR1, CLPX, DCC, MTHFSD, MAU2, CCDC66, CARS1, HUS1, CCNB1IP1, DNAJC27, PLAGL1, CDK11A, PUM1, ZNF207, PHC1, DNAJC17, ADGRL2, PIN4, AP1S3, MRTFA, ACTR1B, CTBP1, MSH5, NPEPPS, GAPVD1, ZSWIM8, SNRPN, DENND4C, NUCB2, DLG1, SDHC, NETO2, SYMPK, FES, CLMN, MYL7, PHYHD1, FANCI, KLHDC4, ADD1, TSPAN4, CDAN1, TSFM, ARIH1, HSD17B4, CLSTN1, PFKP, KMT2C, SEPTIN10, FBXL2, NAA50, TAF1D, ZNF7, TUBGCP6, BACE2, ALDH3A2, CSNK1G2, RPS25, FAM219A, BCL7A, MFAP2, ADGRA3, TRIM16, CEMIP, RMP64, PBX4, PSME3, ERI2, PLCE1, U2AF1L4, RPS20, STAT2, MAGI2, ATP5PO, SELENOF, PSTPIP1, MYO9A, CACNB4, CCNDBP1, NEK3, EMC1, ESRP2, HNRNPU, PARP1, INTS10, SESTD1, TMEM126B, CPNE1, AIRIM, ARHGAP22, FRMD5, NMD3, NEK9, SERF2, ELP4, EEF1A1, PNPLA8, SUMO3, PDGFRB, BIVM, HSF2BP, RBM39, ARFIP2, ASCC2, SDAD1, ACO2, RRAS2, ZGPAT, COL5A1, ZNF3, EHMT1, COP1, ECI1, ELMO2, RALGAPA1, ZCWPW1, TOM1L1, FAABTP, FPGS, AKR1A1, RANBP3, HP1BP3, VRK3, TPM1, SSBP1, TMBIM6, MCCC2, SULT1A1, PTGDS, RPS12, DTYMK, TIRAP, DUS1L, HSD11B1L, MEF2C, ELF3, TDRKH, ACTG2, SLC7A7, DDR1, ERBB2, DPP7, CIRBP, TOP6BL, CPLX2, ZNF135, ULK3, GPR107, NDUFS8, EZH1, CACNA1C, LRP1, ZNF493, NT5C, ATP6AP2, ARHGEF9, FBXO44, DNMT1, FXR2, LGI1, TMUB2, ECT2, MAP4K4, SETDB1, SH3RF2, CERS5, CTSH, RDH11, ZMYM2, INTS2, DPH2, SMARCD3, PRKAG1, HSD3B7, HAUS1, DZIP3, PPIE, PITRM1, SYTL2, TGFBI, CEP131, LRBA, SMUG1, IFI27L1, TM7SF2, PLRG1, TRMT1, CBX1, UGGT1, RALGDS, RAB3IP, ERAL1, NLE1, MRPS11, ZFAND1, ADAMTSL5, SPATA20, ASPSCR1, ARMH3, ESPL1, MSANTD2, TSEN34, IGF2BP2, DNAJC11, TCEAL4, STK38L, PRPSAP2, COQ8B, RAD54L, ZNF649, PNISR, CHEK1, LDB1, ZNF266
